Paper: PMC2785001
Source: Rummagene, which extracts columns of genes from supplementary tables. Genes are given as human symbols even where the study used another organism, and not in the table's order.

Column: v1.xml-Table_2-Gene
Genes (9): MT-ND5, MT-ND2, MT-ND6, MT-ND4, MT-ND1, MT-ND4L, MT-ND3, C2, MT-ATP6
